Paper: PMC8601554
Source: Rummagene, which extracts columns of genes from supplementary tables. Genes are given as human symbols even where the study used another organism, and not in the table's order.

Column: pone.0259962.s001.DOCX-3-RefSeq_genes
Caption: S1 Table in **S1 File**  (DOCX)  Click here for additional data file
Genes (10): ATXN2, CABCOCO1, CASZ1, CDH13, CSK, LRRC10B, MTHFR, NT5C2, PLEKHG1, ULK4
